Paper: PMC12825063
Gene lists read by software from the paper's tables and supplementary files (Rummagene). Names were converted to human gene symbols, whatever the organism studied; row order is not kept.

Column: mmc2.xlsx-Figure_7A_-_Upregulated-Gene_Symbol
Genes (214): BTG3 GAL3ST1 MEIS3 PHLDA3 CNN2 GNAO1 SLC7A3 MCM3AP RRP1B NDUFV3 CHD2 ACTA2 HCN2 MYO7A CRTAC1 UBE2G2 ZNF548 DONSON TAC1 VIM SPSB4 PWP2 SSH2 INSM1 RUNX3 GEM NOS2 PGAM2 KRT8 SFN NUPR1 ZNF222 DNAJB4 ZNF112 NPTXR C21orf91 TAMALIN IRF8 PLCL1 ZNF227 ZNF268 SETD1B PMAIP1 EMP1 POFUT2 ZSCAN18 RCAN2 SNPH SYT14 SLC6A17 ZNF260 SUMO3 TMSB15A SERTAD1 NOVA2 SEPTIN3 PWWP3B FBXL16 SCN3B LAMB3 LOC102724200 LGALS3BP EPHB1 EYA1 FGF12 NCAM1 FAM43B MLLT11 ZNF678 MAP1A RAP1GAP2 MORC3 ZBTB10 MOXD1 SHC2 BASP1 RNF43 SYT2 TMEM179 PYROXD2 ANKRD24 ETHE1 VAV1 CRMP1 AMOT PALM FAM222A ATOSA MIB2 BEX1 ANXA1 ARHGEF16 SPATC1L SYNE1 HLA-DRB5 CCN1 SGK1 ALDH1A3 ADAMTS1 APOE HSPB8 LAMC2 DST C1orf74 KATNAL2 TACC1 GAP43 EHD2 MAOA SEMA6B RPS27L C12orf57 SYTL5 ERRFI1 DCHS1 CRIP2 HEG1 ZNF329 DLGAP3 PCBP3 L1CAM HLA-DRB1 WNT3A CCDC85C SEZ6L2 MXRA8 PALM3 CABLES2 TTLL7 NMNAT2 IFI6 FRRS1L ZNF583 ZNF230 CAMK2N1 TMEM63C LOXL1 FHL1 SYT15B TSHZ1 PANX2 H1-2 DYRK1A PTTG1IP CDH12 ENPP2 ZNF84 SH3BGR ATP1A3 LGR5 MAGED4B H2AC19 GALNT14 SERPINI1 PAK3 SELENOP FNDC1 OLFM2 YBEY SYT17 ZNF749 KLF7 FOSL2 EPDR1 CC2D2A PCDH19 LOC102724159 ZNF10 C1R SLX9 CFAP20DC PLAC1 SNCG CDKN1A TULP4 JUN CD40 SNAI2 GIPC3 BACH1 ZNF274 SPINT2 S100A4 JAG1 PDXK FXYD6 EPHA8 ADGRB1 GUCY1A2 EPPK1 MFAP2 TNNT1 COL6A2 AKAP3 ZNF71 NFASC TTC3 CEACAM19 TOX2 FAM174B ZMAT3 TNFRSF10D MAGED4 RBFOX3 PLEKHG4B TRAPPC10 FZD6 PCNT PRMT2 SLC2A3 PCDH7 CFAP410 RDH10 SULT1A1

Column: mmc2.xlsx-Figure_7B_-_Downregulated-Gene_Symbol
Genes (454): SNX22 THG1L SPTBN2 EIF3F PLD6 CRYZ PRAME PLGRKT DNAJC25 IARS1 CDC37L1 MRPL41 KMT2E HARS2 RASA3 ZNG1C CDC14B NSMF LRP2 SECISBP2 PGAP4 ANKHD1 SLC29A4 KLHL17 PPME1 SPHK1 NRARP TARS1 RPL26 PSAT1 EEIG1 CCNL2 ZNF789 RPS3 LRFN4 SLC1A1 TAF10 RPS14 PRMT3 CPAP CKS2 HINT2 TMCO6 MACROD1 RNASEH2C KIF18A DPM2 DLL1 NAALAD2 DAB2IP VWA8 ATG16L2 NDUFS6 CPNE3 EXOC3 CCNH MIPEP CEP72 TM7SF2 GLB1L2 CLEC2D EYA2 PGAP2 CA2 ARSG UTS2R VLDLR PCSK5 BAG1 RPL3 CCNG1 TGFBR1 RPL13A MAN1B1 UAP1L1 EFNA3 ACAP3 SLC43A1 TUT7 SPDYC ANAPC2 TMTC4 NADSYN1 TUT1 PEMT IFT88 STX17 LAMP1 TPCN2 SCD DYNC2I2 ANO5 RPL22L1 GLDC NRBP2 TMEM8B NR1H3 HES4 SLC44A1 NMU EPAS1 BMAL1 BRMS1 VPS51 ZNF468 ALDH1B1 NUDT22 SYK PLXNB1 SDHA ARRDC1 ALDH2 EGFL7 MXI1 BAHCC1 VWA1 ZNF35 ANKRD13D KIFC2 PCK2 ZNHIT2 GATD1 RPL37 KBTBD4 ESRRA CERCAM PRKAA1 SSBP2 DPH7 SLC30A3 CENPV UEVLD SLC2A8 ANKRD18A MPPED2 TMEM258 USP20 PKN3 CCDC78 CHDH CLYBL GLRX SCART1 NBEAL1 CCDC85B AOPEP SDF4 CNOT12 CCNB1 RANBP6 VCAN SLC9A3 WNK2 TMEM134 COL2A1 TMX2 ZNRD2 MRPS2 NCS1 SHISA2 SIGMAR1 EIF3M CDC42EP2 RPL29 CARD19 PPFIA4 MRPL16 SERPINF1 PAX6 MTA2 GANAB BCL2L2 PGGHG ZDHHC11B GAPDHS COL27A1 PMPCA TPP1 NOL6 OXCT1 ZNG1E TMEM120A TCIRG1 ERMP1 TCP11L1 RPL27A RPS13 ZDHHC21 REXO4 TMEM141 FLT1 LDHA KIF24 SMIM3 PTGES2 BBLN FARP1 FPGS HAGHL PAXX RPL35 ARHGEF17 IQGAP2 NPTX1 C11orf68 NUDT2 CHID1 ATPAF2 SPON1 MDK KLF9 NBEAL2 MAP4K2 DEAF1 RPP25L AK3 TRUB2 SLC33A2 RIC1 STRIP2 PLCB3 TRIM21 GFM2 ASIC1 CMBL RAB3IL1 FADS2 RFK AHRR FANCG ZNF7 DEPDC7 CRAT ARFIP2 ABCA3 AUH SYCE2 B4GAT1 OSTF1 PSIP1 RPS6 BANF1 ICAM5 OSBPL7 KDM4C LRATD2 NNT STC2 GALNT18 NT5M ZBED5 UNC5C PC EML3 CTSC ATPSCKMT ABCA2 MPDZ FUOM NADK2 B9D1 PTCD2 PPP1R26 ODF2 ZDHHC23 EXD3 TUBGCP3 LRP5 NEU3 DCUN1D2 METRNL MRRF INTS11 RCE1 PUM3 CCDC34 GYPC SREBF1 TTC9C PTRH1 COL4A2 NIBAN2 CLPB APBB3 UBAC1 EMSY KCNJ11 SH3GLB2 CHLSN CXCL16 ADAMTS13 CA8 MOB3B TMEM126B ARHGEF39 MEN1 APOBEC3B FAM219A ZNF622 HSD17B12 SAPCD2 SPECC1 NUDT8 TEX30 RNF208 CARS2 TUB NDUFV1 GALT UHRF2 ANP32B PTCH1 STIP1 SHB NOXA1 CXXC5 SERGEF CELF2 PRDX5 ASS1 RPL7A SLC25A1 TMEM138 PDLIM4 TMEM109 INPP5E TAF1D SPOUT1 RPS23 OTUB1 PIGO CALCB PAK1 TKFC LDHC MRPL50 PFKP OSBPL5 GRHPR ST6GALNAC4 PIERCE1 DNM1 PLEKHA7 OGDHL QSER1 ZNF841 SAMD11 POLR2G SLC25A15 SLC39A13 ACO1 CPNE7 TUBB4B GAL ANKS6 RAB1B NACC2 PLPP6 PEX16 PCCA SMARCA2 ZNF320 PARP3 CCDC86 AGRN CCNO SH3GL2 VAV2 NAA80 PTDSS2 PPIC BBS1 MYO10 SPATA24 DHCR7 TMEM132A ASNS RCL1 C5orf34 GBA2 PIGL RAI14 DDIT4 DNAJC24 WHRN KYAT1 GLE1 OCLN PELI3 NDOR1 FNBP4 SNAPC4 GALNT12 MYD88 FJX1 FAM50B TAF9 URM1 TMEM135 ARRB1 NOTCH1 ZNG1F MRPS30 KANK1 PIDD1 C9orf85 EEF1G CDH23 RHPN1 RFC3 FAM120A GLA MED22 SLC47A1 CCDC171 BIVM MRPS31 DMAC1 SLC12A9 TMEM80 SLC2A4 TDRD3 BCL6B NPDC1 RALGPS1 ADM SLC29A2 SNAPC3 BRIX1 ZDHHC24 SIAE BMP2 PLIN2 LPCAT4 CNTLN MIGA2 NDRG1 EXOSC1 DPP7 TRIM3 DHRS11 ERP44 DEPTOR C1orf159 LTO1 PNPLA7 DENND5A HMGCS1 GRTP1 UCP2 SSH3 LMF1 UNC93B1 BRD10

Column: mmc2.xlsx-Figure_7D-Genes; mmc2.xlsx-Figure_7D-GO_Cellular_Component
Genes (12): LDHC OGDHL GAPDHS PC ALDH1B1 PCK2 SDHA ACO1 ALDH2 LDHA PFKP GRHPR

Column: mmc2.xlsx-Figure_7E-Genes; mmc2.xlsx-Figure_7E-GO_Cellular_Component
Genes (19): L1CAM APOE FZD6 DST LOXL1 LGALS3BP PALM KRT8 NCAM1 ANXA1 S100A4 LAMC2 ADAMTS1 CCN1 EPPK1 ACTA2 MFAP2 LAMB3 COL6A2

Column: mmc2.xlsx-Figure_9B-Unnamed_0
Genes (7): MSH3 PMS1 MSH2 MLH3 MLH1 PMS2 MSH6

Column: mmc2.xlsx-Supplemental_Figure_8-PIGL
Genes (17): LDHA PGAP2 GALT PC UAP1L1 LDHC PGAP4 PFKP OGDHL SDHA GRHPR TUT7 ALDH1B1 GAPDHS TUT1 ACO1 PIGO

Column: mmc2.xlsx-Supplemental_Figure_9-PMAIP1
Genes (20): ZMAT3 MFAP2 FZD6 LAMB3 PALM S100A4 CCN1 NCAM1 ADAMTS1 EPPK1 KRT8 APOE ACTA2 DST COL6A2 ADGRB1 ANXA1 LAMC2 SFN L1CAM
